Paper: PMC8673831
Source: Rummagene, which extracts columns of genes from supplementary tables. Genes are given as human symbols even where the study used another organism, and not in the table's order.

Column: fgene-12-793523.nxml--Gene
Caption: They discovered that miRNA miR-155 could bind to the A allele of the SNP rs518**6**  SNPs in 3′UTR in target gene of miRNA involved in various diseaseAPOC3APOA5PLIN4FXNSNCAEFNB2FGF20AGTR1Renal diseaseDHFRHLA-GHTR1BHTR3ETGFB1MMP9PFASTRIB2TMCO1SRSF3CAV2AAGABABOMTPNMS4A6ATCF-21POCRIDC>TPRKD3C>AZNF155G>A,C
Genes (25): AAGAB, ABO, AGTR1, APOA5, APOC3, CAV2, DHFR, EFNB2, FGF20, FXN, HLA-G, HTR1B, HTR3E, MMP9, MS4A6A, MTPN, PFAS, PLIN4, PRKD3, SNCA, SRSF3, TGFB1, TMCO1, TRIB2, ZNF155

Column: fgene-12-793523.nxml--Target_gene
Genes (29): ACSL1, ADIPOR2, CTLA4, ENPP1, ESR1, FABP2, GSTA4, HMG20A, HNF1B, IL10, IL7R, KCNB1, LIN28A, LPIN2, LPL, MAPK1, NLRP3, PAX4, PDP2, PRKCE, PYY, RNLS, SLC15A4, SLC30A8, SLC37A2, TRIB3, VDR, VPS26A, WFS1
